Paper: PMC12388496
Gene lists read by software from the paper's tables and supplementary files (Rummagene). Names were converted to human gene symbols, whatever the organism studied; row order is not kept.

Column: molecules-30-03340.nxml-Table_2-Unnamed_0
Genes (6): ATP5PF, F2, F3, F5, F7, F8

Column: molecules-30-03340.nxml-Table_4-Compound
Genes (10): ATP5PF, F10, F11, F12, F2, F3, F5, F7, F8, F9
